Paper: PMC9636046
Source: Rummagene, which extracts columns of genes from supplementary tables. Genes are given as human symbols even where the study used another organism, and not in the table's order.

Column: CTM2-12-e1070-s008.xlsx-Sheet1-Unnamed_1
Caption: main cell lineages were annotated using canonical lineage markers and SingleR (Figure 1D,E; Table **S3**)  Table S3: Canonical lineage markers of main cell lineages  Click here for additional data file
Genes (9): ALB FCGR3B EPCAM LILRA4 PECAM1 CD3D CD79A KLRF1 CD68

Column: CTM2-12-e1070-s008.xlsx-Sheet1-Unnamed_2
Genes (9): KLRC1 CDH5 CD3E KRT19 CLEC4C ITGAM TF NAMPT CD79B

Column: CTM2-12-e1070-s008.xlsx-Sheet1-Unnamed_3
Genes (9): ITGAX GZMB CD3G CD24 CSF3R GZMA TTR CD19 ICAM2

Column: CTM2-12-e1070-s008.xlsx-Sheet1-Unnamed_4
Genes (6): MS4A1 GZMB KDR HNF4A CXCR2 CD8A

Column: CTM2-12-e1070-s009.csv--gene
Caption: markers were identified across lineages to provide reference for future research (Figure 1E; Table **S5**)  Table S5: Top 5 DEGs of main lineages of scRNA‐seq data  Click here for additional data file
Genes (49): HBG2 NAMPT TUBA1B G0S2 HBB IGLL1 DEFA4 S100A8 C1QA HBA2 FTL MPO DNASE1L3 KLRB1 KRT18 GZMA SERPINA1 JCHAIN MGP CCL21 COL1A2 FCN3 DCN AMBP C1QB HBM COL3A1 HMGB2 CXCL8 ALB IGFBP7 APOE H4C3 CD7 APOA1 HBA1 CST3 FABP1 STMN1 CAMP KRT8 CCL5 COL1A1 PRTN3 NKG7 APOC3 APOA2 DEFA3 S100A9
